Gene lists read by software from the paper's tables and supplementary files (Rummagene). Names were converted to human gene symbols, whatever the organism studied; row order is not kept.

Genes (785): KLF13, MED20, PRPF31, BARHL1, PDX1, NIBAN2, SREBF2, CEBPB, HNRNPU, PRDM13, NAB2, MEOX2, BRCC3, RBM14, ZNF287, MITF, LIMD1, CHD4, IRX5, ZKSCAN5, EAPP, MED16, CDIP1, RCOR2, BRF2, HCLS1, MED30, NSD1, KDM3B, CSDC2, TAF6L, TOPORS, ZBED2, ZNF250, MAP3K7, USP7, DHX9, PTF1A, LHX2, RBPJL, HDAC11, TOX, TCEA2, ERF, HOXC10, FOXF1, BRIP1, DVL2, GTF3C4, CCND1, RAI1, TOX2, FLII, MTA2, TP63, ZNF394, ZNF750, ERG, HOXD8, DLX4, ZNF536, FOXN2, ESR1, MYOCD, ZNF18, KDM5A, TP73, ZNF614, TXLNG, ATOH7, ESRRB, SCRT2, TFAP2A, ZHX1, ESF1, ZNF624, LBX2, TCF19, KLF5, SRFBP1, ZNF628, RNF8, SUDS3, CENPS, ZFAT, GTF2A1L, PHF5A, TEAD2, CEBPD, HLX, TULP1, ZFP57, THAP5, ZNF3, ERCC3, MED27, KAT2A, RFX2, PRDM14, RPAP2, NCOA7, NR0B2, URI1, ZNF382, BRWD3, DACH1, ZNF703, DZIP1, ALX4, BRWD1, SP2, ZNF408, TRRAP, PCGF1, ZFP69B, ZSCAN31, ATF7IP, TCF20, TARBP1, CXXC1, IRX6, SRSF3, PBRM1, OGT, AFF1, FRK, ONECUT3, TIMELESS, ACTL6B, SCAI, HOXC11, UIMC1, PIDD1, BCAS3, NR2E3, ERN1, GLYR1, MNT, PCNA, ERCC2, USP49, RAX, FEZF2, NFAT5, PAX7, SOX1, MBD2, CITED2, DNAJC2, THAP1, AKNA, DBX2, LRRFIP2, EXOSC7, RBL2, ACTR6, USP12, E2F5, FEZF1, GRHL1, STRN3, SSRP1, GMEB1, THRSP, SNX6, SDR16C5, ZBTB18, SKOR1, FHL2, ID4, CTBP2, NOD2, HDAC3, TNNI2, ZKSCAN1, GSK3B, STK36, PKN1, SIX1, CNOT6, ZNF280C, BTG1, PITX3, POLR3F, TEAD1, RUNX2, SPAG8, HP1BP3, HOXB5, TFAP2B, ZFHX2, RXRB, CAPN15, RFX5, PROP1, ZNF692, APOBEC3B, TBX21, ZNF710, VGLL1, UCHL5, ATF4, RXRA, BCORL1, TCF15, RNF40, WDR77, TDRD3, RPRD1B, ILF2, ZNF772, WDR5, CDC73, TADA2B, FOXD2, ZNF133, HOXC8, MBIP, IRF3, ZNF793, USF2, KDM4A, HMG20B, POU5F1, EXOSC4, RBM39, RARB, YY1, NLRP12, ZSCAN9, TADA2A, HSF1, SNAI1, TPR, CXXC5, PMF1, FOXP1, PARP1, TOX3, LBH, DND1, NUP62, MZF1, TRIP11, RITA1, PADI1, NEDD8, SNAI2, ZKSCAN4, PIWIL4, NKAP, STAT2, CRB2, CNOT3, MBTD1, LHX6, RB1, AXIN1, RIPPLY1, GATAD2A, SOX12, TONSL, RREB1, ZFPM1, CAMK2A, PAX6, BATF2, ELP6, NOC2L, TGS1, ARID5A, LHX4, BIRC5, TFAP2E, POU3F1, HDAC5, STAT6, OSR1, KDM8, MSC, ZNF689, TGIF1, DNMT1, RPRD1A, CHD6, ARID3C, VGLL4, NSMCE4A, HSF2, MSGN1, STAT1, SAP130, IKBKB, ZFP28, SMARCE1, ZNF175, HES1, ZBED3, ZNF510, SMYD2, FOXO3, PPP4C, PPP4R2, CENPA, TAF1A, SP3, HIF1AN, NAP1L4, MESP2, TSC22D3, FOXM1, ADNP, SOX10, MORF4L1, CENPT, SOX15, RBX1, HES7, HOXD10, SAP30, SIX4, ETV7, HMX3, NHLH2, TLX1, ELANE, MIS18BP1, MMS19, ELP3, GLIS3, MYSM1, GTF2A1, SIRT2, MBD6, ZNF688, RTF1, ZFP37, ZNF770, PLAGL1, PAXIP1, DLX6, FERD3L, RBFOX2, FOXK2, CEBPA, ZNF672, INO80D, PURG, LOXL3, JMJD6, BHLHE22, HEATR1, SMAD5, MYCN, TULP2, FBRS, TTF2, NFIC, SATB1, ZNF638, UBN1, LMO1, GLI2, H2AZ1, TOX4, NFKB2, PCGF2, SLTM, HABP4, LTF, NRG1, MAFA, TGFB1, TGFB1I1, MYT1, FOXL1, TSHZ3, NOTO, RAD54L2, ARID4A, LRPPRC, CTR9, GTF2H3, POLR3B, BAZ1A, RAN, ZNFX1, FOSB, FOSL1, BHLHE40, GFI1B, NCOA6, HINFP, RAG2, FOXB1, VEGFA, TLX2, TBX6, NDUFA13, NR3C1, CHTOP, HOXD9, TAF6, BCL10, NFE2L1, SFR1, CEBPE, MTF1, IRF7, RCC1, VHL, CLNS1A, RRP8, TAF5, SMARCC1, DDX20, ZNF207, CDK5, MAFG, UBTF, FBL, CCNA1, SS18, ZNF410, GTF2IRD1, ZNF683, HDAC2, IRF4, PHF12, SNAPC4, OLIG3, CCNK, PBX4, PAX2, HIVEP2, TSHZ1, ZNF853, ZNF541, HOXA13, GTF2B, EID1, MED22, ETV5, HEYL, FOXK1, CNOT11, ATF3, ZSCAN10, KANSL2, CASP8AP2, KLF6, TAF10, LMX1B, MRTFB, TNP2, IRF9, EMX2, TAF4B, MTDH, CHD1L, INSR, ZNF835, DEAF1, ID1, NR1D2, HIPK2, YBX2, DNMT3B, VGLL3, THAP9, HHEX, TFAP2D, TBX18, FOXR1, SIRT7, MEN1, RALGAPA1, ALYREF, HOXB7, CDK12, PRDM10, ZNF71, TBX4, HMGN3, NCOA1, ELL, HTATSF1, GRIP1, NFIA, GADD45A, PIN1, PPM1G, NELFA, ZZZ3, MAML2, MYBL2, ZNF2, HEY1, ZNF281, TTF1, NHLH1, FHL5, DHX33, CCNH, BAP1, SF3B3, SUPT3H, ETV2, DNMT3A, KLF7, TBX3, LIN28A, PRMT5, NOTCH1, BAZ1B, CNBP, COPS2, MEIS1, RBPMS, MED19, KLF11, TRIM25, CARHSP1, RBPJ, PRKCD, POU1F1, GATA5, USP11, CRK, SLC26A3, ADNP2, THYN1, TCF23, HOXB9, NCOA4, ACTR8, CDKN1B, POU4F2, RMI1, IRF1, HEY2, MLXIP, NFKBIB, RUVBL1, ZBTB35, IRF6, MDM4, KANSL1, VEZF1, SOX13, TAF7, UBR5, ZNF784, DMRT2, LAS1L, OLIG1, ATF6, TAL2, SKAP1, EXOSC6, SMURF2, ZNF454, ARGLU1, NR2F6, NELFB, ZNF629, CASZ1, FOXD3, ICE2, BHLHE23, MLLT1, PBXIP1, SS18L2, MAGED1, CRY1, ASCL3, ASF1A, HAND2, ALKBH1, ZNF396, ZNHIT1, ZNF268, TNKS, ELL2, ZFP36L1, HMG20A, ZNF205, DNAJB1, MEIS2, MED4, SOX14, AIP, MYRFL, SAP30BP, CDC5L, MASTL, CCAR1, VSX2, MECOM, TBR1, SIRT1, SALL3, SEBOX, YEATS4, OLIG2, ZNF668, BRDT, NFATC1, ZNF367, L3MBTL2, HSF5, RFX6, RING1, GRHPR, ZNF165, PIM3, ATF5, MYO1C, BATF, ZNF233, NAB1, HCFC2, ATF2, HSF4, AATF, MBD3, PHF2, DMRTA1, HSPA8, DUSP26, RPS6KA3, SNAPC2, MDC1, PRKAB1, BABAM1, BHLHA9, MEIS3, ZNF671, SQSTM1, MED13, RUNX1, KLF16, XPA, HDAC1, PRDM1, DDB2, EYA3, TET3, ZNF786, PRR14, ZNF35, GSE1, MSH6, NFATC2IP, TEX10, HLF, SCML4, KDM4B, JADE3, NCOA2, INSM2, OTX1, SP5, CCDC59, WWTR1, ZBTB38, ZNF354C, CCNT1, SNAPC5, IRF8, ARID3B, ZSCAN26, HTATIP2, PHF20, EOMES, SSU72, SUPT7L, H1-3, MLX, GLMP, CHRAC1, LHX8, SUFU, MED14, DDIT3, RBL1, RGCC, BARX2, ATF6B, ZNF74, CRX, CBX8, TAF1D, NASP, FOS, FOXN3, EYA4, WTIP, SRF, MYC, EGLN1, ZNF582, EXOSC5, RLF, SAFB, NAT10, MKX, DDX21, FIZ1, LBX1, TRIP13, PSEN1, PPP2CA, IRX1, NR2F2, FOSL2, SF1, DMAP1, RAD51, TFAP4, MED8, NFE2L3, MIER2, ZNF581, NPM3, MTPN, ERCC6, DBP, SIX3, PRMT1, UBE2T, SETDB1, KCNIP3, PHC2, UBE2D3, GMEB2, BTF3, BCL6B, GABPB1, ARID4B, ACTR5, TFCP2L1, CIZ1, POU3F3, TEAD3, IRX2, NCOR1, CDX4, THAP2, NLRP3, ZIC4, HOXC9, MIXL1, HELLS, RRN3, NFE2L2, ZHX2, EXOSC8, MDM2, SPEN, ACTL6A, SAP18, GTF2H4, EGR1, SNIP1, ZNF274, DYRK1B, WAC, FOXI2, AURKAIP1, TFB1M, PAX1, HSBP1, DVL3, NSL1, THAP11, ZBTB39, TRAPPC2, GFI1, NEUROD2, SACK1G, HNF4A, ZNF397, DMRTB1, LCORL
Column: ADVS-12-e09495-s005.xlsx-pESC-Table_S3_Essential_genes_of_porcine_human_mouse_ESC_related_to_Figure_2

Genes (677): PPP1R11, UBA2, GAPDH, CTDNEP1, EXOC2, COPS6, RPS19, CCT7, PDCD7, RPS21, PARS2, PIK3CA, POLE2, EIF2S2, PTPN23, COPS4, SMC4, RAD21, POLR2M, MAD2L2, SP1, THOC2, TUFM, RANGAP1, YARS1, DDX49, NARS1, PRELID1, PHF20, CCT2, WDR25, FIP1L1, NSMCE3, RPS25, RPL34, FDFT1, GEMIN4, BRI3, MRPL28, ELP5, SLC7A6OS, CCT3, FARS2, LSM7, PSMB1, PSMD14, RAD51B, SRRM1, POLR3H, WAC, SSU72, OSBPL7, NAA25, BUB3, ZNF574, AARS1, ATP6V0C, BRF2, LUC7L3, TAF1B, PPM1F, USP10, CENPI, LRR1, RNGTT, UBTF, PGK1, GEMIN5, MRPS6, MCMBP, ALG1, PELO, RRM1, WDR46, PRMT5, HARS1, RTEL1, IMP3, MRPS24, NOB1, EIF4G1, MRPL45, ETF1, RPS23, RPL4, HTATSF1, SMC2, ILF2, DDX39B, WAPL, HSD17B10, RCC1, MYBL2, RNH1, PTAR1, TPT1, SF1, NOP56, MCM2, NSF, RPS13, TNPO1, MRPL35, PGS1, TRMT5, NOC2L, STT3A, DNM1L, WDR48, PNKP, CDK1, HSPA9, HSPA14, RBM39, DDX56, EXOSC5, DNAJA2, PHB2, DHPS, POLR1C, TRAPPC1, TXNL4A, PSMC5, MARS2, CFL1, MPHOSPH10, RPLP1, RPL7A, FANCA, RPL13A, ELL, TUBG1, CIAO2B, EIF1AD, MRPL33, HINFP, SRSF3, SNRPA1, GINS2, ILF3, XAB2, BAK1, PCBP2, KANSL1, TBL3, CCNH, VPS28, SNRPB, ARL2, YJU2, RPS2, USP5, UTP3, BANF1, SF3A2, CKAP5, RTTN, ACTR10, MRPL53, PSMB4, SYS1, THG1L, POLR2L, SNF8, SUGP1, WDR55, ZNHIT6, DHX37, CTDSPL2, NCAPD2, EIF3E, SAP30BP, GNL3, HNRNPF, ALG2, EIF4A1, RPA2, XRCC1, UTP4, MRPS34, EPRS1, GPN1, GPATCH1, DDX59, EFTUD2, ELP1, DONSON, SS18L2, CDC23, DDOST, NR6A1, RFC3, INTS13, CDC73, VPS39, ZMAT5, SETD1B, XRN2, ATP6V1A, BUD31, PWP1, RPL12, HNRNPK, VARS2, CC2D1B, PPWD1, FDXR, UQCRFS1, FBN2, EIF5, NUP205, PPP4C, SRSF2, FNTB, CDC45, MRPS14, DAXX, DPH3, ZNF593, HNRNPU, PDRG1, ALG11, TTK, PSMC3, GUK1, NOP16, RRN3, TSR2, DEXI, NAA50, MTG2, SNIP1, PMPCA, CSE1L, LSS, TAF1C, SLC26A1, FDX2, SNAPC4, KAT8, OGT, PUM3, EIF3A, PDCD2L, PHF23, RABGGTA, HSPA5, ACTR1A, SLC30A9, CSNK2B, DIS3, POLR2H, USP37, TRAPPC11, RNF4, GPN2, CLNS1A, MBTPS1, NOP9, ATL2, CCDC86, USP8, AFG2B, CLP1, SNUPN, RBM14, H2AZ1, DCTN5, POLR3B, RACGAP1, TEN1, ATP6V0B, RPAP2, SMNDC1, WDR18, CENPW, PNPT1, ATP5F1D, TCP1, FARSB, RFC5, CPSF2, EIF2S3, WDR4, TMEM60, RIOK2, MUL1, SF3B3, TIMELESS, NAF1, ROMO1, U2AF1, EIF3G, NOL9, PSMA7, C1QB, ATP1B3, NR2C2AP, PMVK, DKC1, RFWD3, RPP21, NRF1, PRR9, CDK5, DNAJC9, NCAPG2, MED30, PDCD2, TRAPPC4, MRPL15, GTF3C5, REXO2, TRMT6, CCNA2, MTBP, SLC4A11, MED18, MRPL13, MRPS9, IK, IPO13, E4F1, HAUS1, MTREX, WDR33, POLR1B, UTP18, WDR1, THAP1, VRTN, PMPCB, KIN, HUS1, TACC3, MRPL57, DPH5, DDX46, IBA57, KARS1, BCL10, SKIC8, TBCB, TIMM10, PSTK, EIF3D, EXOSC6, SDE2, CDCA8, NUP93, VPS13D, PTPMT1, PSMB7, RPL10A, CHMP4B, IPO11, CTR9, MCM9, HDAC3, ANAPC4, CENPM, ACTL6A, MRPL11, DGCR8, NDOR1, DOHH, RPSA, RPL32, TUT1, MIS18BP1, SRBD1, TUBGCP4, NAT10, NMT1, UBE2I, MCM5, RANBP3, TUBGCP3, RINT1, AURKAIP1, DDX18, FTSJ3, HSF1, EIF4A3, SALL4, EIF3I, RANBP2, GPKOW, DDX51, PTCD3, GOLGA1, WRAP53, SARS2, SLC35B1, KIF11, PPP2CA, ACTR6, LTO1, ZNF407, CTU2, CHEK1, RBBP4, PSMC2, SRP9, MRPL39, RARS2, RNPC3, NUP50, SF3B2, POU5F1, UPF2, KANSL2, EEF2, UBA1, PES1, SURF6, CCT8, ANKLE2, PCID2, GTPBP4, ATP2A2, MED17, EIF2B5, POLR2C, ZNHIT3, DDX55, CXXC1, EXOSC8, KMT5A, RPF1, CCT5, MYC, METTL17, RUVBL1, WDR5, FANCG, POLR1A, GNL2, ATP1A3, DDX11, ESPL1, UQCRC2, ERCC3, SMC6, NOC4L, PPP1R2, SF3A1, CTCF, SCAI, SNRNP200, PSMD13, PSMA3, CEP250, GNB1L, GFER, TARS2, CDC25A, TSEN2, TEFM, WDR70, YKT6, TOP2A, HYOU1, GINS3, COPZ1, CIAO3, SRRT, PPIE, LARS2, RTCB, SPC25, THOC7, NEDD1, PIK3C3, ZP1, IMP4, POLR3A, ZBTB11, RPS11, DHX15, USP7, EIF6, INTS3, MARCHF5, PRMT1, ZPR1, NUTF2, VARS1, DDX21, TEX10, SMG5, TUBGCP5, HGS, QRSL1, PRPF38A, HSCB, EIF3M, RAN, GABPB1, C1D, PRDM14, POLR2F, POP1, ELP4, EXOSC10, MRPL14, WDR77, TONSL, DDX23, GPN3, DDX54, EXOSC7, EXOSC4, TBCC, MAPKAP1, RNF20, KTI12, NDUFAF1, KATNB1, KNTC1, DHDDS, ZNF830, CPSF1, ATP6V1B2, PITPNB, UNC45A, NUP133, PWP2, URM1, DHX33, MIPEP, PRP4K, RPP38, FKBPL, TANGO6, HEMK2, TRNAU1AP, CDC26, DCTN2, GTF3C3, NAA15, RPLP2, PSMD6, ATP6V1F, NAA20, DNM2, LONP1, ZC3H18, EIF5B, CDC6, DNAAF10, PRCC, PRPF19, RCC1L, MRPL37, RPL14, NUFIP1, RACK1, USP39, HYPK, PPP1CB, YPEL5, GAR1, TADA2A, CTNNBL1, ANAPC1, RBBP5, TELO2, BSND, PARP1, WDR43, IARS1, MTPAP, ESS2, REV3L, ARCN1, POLR2B, THOC3, MRPL38, COQ6, RAE1, ALDOA, RPLP0, NUF2, RAD51D, ISG20L2, SF3A3, TUBD1, DCLRE1B, UXT, PSMA6, SNRPD1, CUL2, CFDP1, DAP3, INTS10, PPA1, MFAP1, CCDC6, DPAGT1, NELFCD, PRC1, ATP5F1A, RPP40, TUBB, LIN52, PSMD12, TDRP, DHX35, CHORDC1, RNF40, XPO5, FANCF, TICRR, CHTF8, IGF1R, PPP2R2A, SREK1, WBP11, SNRPD3, ZZZ3, DMAP1, CDAN1, CYC1, PDCL3, TTI2, FXN, SCAP, PSMC6, NVL, MLST8, RPL7, PCF11, PSMA1, BUD23, WARS2, VMP1, MRPS22, ELP3, EIF3B, TOMM22, MROH7, TARS1, NOP58, RPS3, TIMM44, XRCC5, ZNF236, UBE2T, INCENP, ANAPC2, LETM1, PRPF8, PSMD4, RPS5, BRPF1, RPN2, BRCA1, DDX24, MDM2, RAD51, RPL3, MOCS3, SMC5, MEPCE, ELP6, RICTOR, MASTL, COG1, TIMM22, PRPF38B, IRS2, SNRNP40, MRPS11, CUL1, ETV3, NOL6
Column: ADVS-12-e09495-s005.xlsx-hESC-Table_S3_Essential_genes_of_porcine_human_mouse_ESC_related_to_Figure_2

Genes (1174): XRCC3, H3C7, MTERF3, RPL19, CENPW, TBCD, PPP2CA, CEBPZ, RBM8A, DDX27, SMARCB1, MIMS1, PRELID1, CTDP1, PDRG1, ILF2, URB2, DDB1, RNF20, RPL39, PKMYT1, SUPV3L1, PSMC2, MRPL53, ATP5F1A, PSMB5, FARSA, XPO1, GMNN, POLR2A, NIPBL, ALYREF, CDT1, HSPD1, DBF4, CMTR2, LTV1, ORC4, DHX30, LTO1, ECD, PSMA4, TSLIG3B, CENPQ, PRPF8, EIF5, CDK1, EEF1G, PRPF3, NCBP2, CHMP6, SNRPE, SLC25A26, ATF7IP, SOCS3, CENPE, ATP5F1B, H2AC7, BRF1, MED10, VBP1, TSEN15, ETF1, NHP2, DOCK1, EIF2B4, ATAD3A, DHX16, RPS17, TRMT112, ANAPC1, PRPF38A, SELENOK, RPL37, GPN2, MRPS11, WDR46, PPP1R12A, CHAF1B, MMACHC, MRPL13, XAB2, NDUFA1, KRTAP4-9, UBA1, SAE1, NAA40, RNMT, DDX24, VPS72, DONSON, H2AC4, SETDB1, FTSJ3, SCAI, TBCA, COQ5, PSMD3, RANGAP1, RPLP1, NSL1, CENPA, RPA2, SF3A1, NOB1, ISCU, DDX52, CDC37, LETM1, RPS16, FASTKD5, CPSF4, RPTOR, CAPZB, PWP2, MRPL28, H4C11, PPP2R1A, KIF18B, MRPL14, PRPF31, HAUS1, CDC16, TAF7, POLA1, GOSR2, PSMB6, ALDOA, EEFSEC, AURKAIP1, SEC16A, NOL12, USP37, GOLT1B, PARN, ATP5F1C, FDXR, HUS1, PAFAH1B1, RPS29, CCT4, SPIN1, MRPS2, PABPC1, SEC61A1, WDR83, TFIP11, AHCTF1, NUP205, PSMA3, BANF1, ATP5PD, DHX29, DNAJC17, CENPO, TIMM50, DDX41, COX7B, ORC3, PSMD6, NF2, TAF1C, INTS4, HYOU1, ATP5F1E, ZFC3H1, ZBTB2, SPDL1, GTPBP4, MYL12B, SF3B3, RPL7L1, PSMA5, EIF4A1, H3C2, PSMD1, PDCD5, TRIM71, POP4, UNC45A, MRPS16, PFN1, USB1, THOC3, ICMT, ARPP19, CDC27, PUF60, GMEB2, PTAR1, USP9X, LIG3, POP5, EIF3D, MAPK1, SNW1, ACTG1, ELP3, TRAPPC5, VRK1, SLC25A28, POLR1H, RTEL1, SMC5, PMPCB, PYROXD1, HEMK2, KIF11, BRIP1, DNA2, NUFIP1, TUBA1A, WDR3, TOMM22, LRR1, RAD1, RSL1D1, RRP9, ESPL1, MRPL43, DPAGT1, PRP4K, CHCHD1, RPS5, COPA, TOP2A, SRP72, H3C8, CLNS1A, HBS1L, TRIT1, EIF4G2, TSLIG1, NUP43, RPL13, SMC3, GRWD1, RUVBL2, ANAPC10, REXO2, WDR5, PSMB2, SF3A3, PSMB1, GEMIN4, TAF2, RMDN3, SF1, NDUFS2, FANCD2, PSMB7, DDX31, EXOSC10, CFAP20, UTP23, SF3B2, SMC4, ATP6V0C, COA7, RPA1, DNAJC2, E2F4, NPM1, GGPS1, METTL16, CYCS, MRPL11, ECSIT, SRP19, GTF2H3, AURKA, BIRC5, FRRS1L, TOMM40, SMC6, PRC1, RPS8, NUDC, U2AF1, RRP7A, BYSL, NDUFB4, OGT, EIF4A3, DHX38, RPAP1, GART, RPL7, SNAPC4, PHB1, LSM7, DOHH, BTF3, H2AC8, PTCD1, SNF8, TUBGCP2, RPS27A, DDX47, RRP12, DIS3L, NOL6, SAFB, MNAT1, RPL17, GINS4, MAD2L1BP, H3C6, SYMPK, RAD51D, TIMELESS, H2AC11, GPKOW, KPNB1, TCP1, CIAO2B, CTC1, HSPA9, RPS21, MED26, WDR48, UBE2T, RPL41, RARS1, DDX55, CLP1, VPS25, INTS5, NDUFB11, RPS10, COPS6, PRPF19, RABGGTB, CTR9, PHF5A, COPS3, DHDDS, CDC20, PSMD2, RCC1L, NOP56, SSBP1, OSGEP, MRPL49, THAP11, RCC1, MDC1, NMD3, PUS7, SURF6, DLD, UBA2, MECR, MRPS35, LSM3, DR1, MIPEP, FANCB, CDCA8, WARS2, NUBP2, RYBP, NLE1, NUDCD3, DCAF1, RPLP0, EIF2B2, IMPDH2, RPL35A, TIPIN, POLR3A, SAP130, SAMM50, ACTB, POLA2, PGK1, RPL26, EXOSC2, NDUFB3, SOX2, CNOT3, TACC3, TIMM10B, EIF1AD, RPP21, DDX21, MRPL19, BLM, TTF1, PARS2, ORC6, UTP15, NRBP1, COG8, UBA3, DHX33, OXSR1, NOP10, CHORDC1, ZMAT5, HSPA8, DPH5, H2AJ, EIF2B5, RPF1, NRF1, XRCC1, CDC23, SKA2, PSMC4, SOD1, DDX11, H2BC12, POLD2, TSG101, JMJD6, PRMT1, BUD23, SNRPA1, LSM2, ANAPC5, OPA1, MRPL2, TIMM44, CSNK2B, MAGOH, HSCB, SCO1, VHL, NUP214, ATP6V1A, ECT2, SNRPG, RAN, YEATS2, SF3B5, MRPL35, POLD3, MLLT1, RNF40, FANCL, ATP6V0B, RPL6, POLR2B, H2AC20, PNKP, CDAN1, TUBG1, RPL9, THOC1, POLR2I, RPS26, EIF3E, ATP6V1G1, LONP1, MRPS27, TUBA1B, DNAJC11, NEDD8, MTG2, CWC22, RTN4IP1, GTF3C5, HSD17B10, KRR1, NOL10, POP7, NOP14, NVL, CCNH, SRCAP, KRTAP5-3, MRTO4, PSMD8, NACA, PDCD2, POLR2D, STIP1, SRPRA, SNRNP25, RAD51, DARS1, TTC4, DPH6, RABGGTA, DKC1, NUP160, SNRPF, H2BC11, RPL4, URB1, DNAJC9, MYC, NDUFB8, CUL1, SETD5, NDUFAB1, COX6C, SNRPD2, YJU2, DOLK, RPS20, CIAO3, UTP4, DCTN2, PPM1D, LSG1, RPP14, INCENP, NUP62, MRPL4, FOXD3, SMG1, RPL38, CMTR1, NAPA, ANAPC2, ARPC3, DCAF13, NELFB, UQCR10, NOSIP, CPSF3, RPA3, POLR3D, NIFK, FANCA, RAE1, MCM4, RAD54L2, PCNA, EIF3G, H2BC15, DAD1, FXN, PSMG4, USP39, ATP5F1D, WDR1, TXN2, RAD21, UXT, CARS1, GUK1, MCM10, SDAD1, OIP5, TAMM41, SMC2, RARS2, MBTPS1, NDUFB10, LARS1, FARSB, TRIM28, POLR3B, NSA2, RPS23, EIF2S1, NAA20, RPS15, POLR2G, KRTAP5-2, NDUFA8, PRPF6, FCF1, SBDS, ERAL1, SNAPC5, BLOC1S2, EEF1E1, RPS14, ISCA2, NDUFAF7, CDC123, MRPS21, MDN1, EEF2, MAK16, RPL8, MYBBP1A, UROD, TBL3, COX14, CCT2, RPL35, H2AC13, RFC4, GLRX5, HAUS7, MRPL46, MRPS28, MCUR1, SNRPC, POLE4, FEN1, DPY30, MCM9, NAA25, PRPF4, UQCRQ, RTCB, COX17, POLR1E, RAD9A, BORA, BRAP, PNPT1, RPS6, PSMA1, GTF2F1, MEPCE, L1TD1, PPIL2, RPUSD4, DAP3, DLST, RPS3, PSMC5, PSMB4, ARFRP1, IMP4, MCM6, SNRPB, WDR82, MIGA2, GTF2B, NARS1, DMAC2, PTPA, FNTB, MDM4, EBNA1BP2, NUCLEOLIN, GTF2A2, POLRMT, ICE2, MTIF3, PIH1D1, PWP1, RPS2, SINHCAF, RNASEH2C, ADAT3, EPRS1, ERH, ATR, SART3, NUTF2, CUL3, KDM1A, TSFM, UTP11, SNRPD3, MRPS6, TIMM22, AATF, IGBP1, SPRTN, NXF1, DHX37, TBCC, KRI1, KDSR, TWNK, WDR74, ARIH1, POC1A, GEMIN6, PPAN, DDX28, RPL7A, WDR33, GAPDH, PNO1, SCAP, PITRM1, POLD1, COPB2, NCBP1, OXSM, WAC, MRPL27, RAD51C, GTF2H4, CENATAC, TRA2B, RPL34, TXNL4A, MIF, POU5F1, SLC35B1, GTF3C3, NBN, PSMG3, NSMCE4A, GRB2, MRPL37, MRPL20, KIF2C, RPL32, ARHGEF7, NDUFA6, ATP2A2, NOP58, BARD1, BMS1, CCT7, HNRNPL, HCFC1, MPHOSPH10, CENPM, RPS25, RANBP3, CENPN, PDCD11, UTP6, MRPL36, HINFP, SRSF1, UBE2C, WDR73, PPIE, H4C2, RMI2, UBTF, GINS2, SEC13, SOD2, RPL5, GEMIN7, NSF, PCED1B, PREB, MRPL52, PSMD12, PCGF6, EIF3F, TMX2, KIN, MRPL55, GNL3, TMA16, CDK9, ACTL6A, POLR1F, CENPK, UBE2N, PRIM2, CCT5, IPO13, FTL, DDX10, LAMTOR4, L3MBTL2, CHCHD2, PEX12, COPS4, IARS1, UFD1, SMAD7, MTX2, TRAPPC1, NCAPD3, BRCA1, MCM7, EIF6, POLR1G, PSMB3, TIMM23, NANOG, MASTL, TUT1, CDC45, ROMO1, TARDBP, DDX20, GNB1L, ANKLE2, SKIC2, ALG2, MED21, RPS24, POLR2L, RACGAP1, SRSF3, RPL10, FIP1L1, RBM22, RPS19BP1, ATP5ME, EXOSC4, POLE2, POLG2, PPA1, EXOSC3, EXOSC1, LSM8, RPL29, VCP, SMU1, COG4, VMA22, KGD4, CPSF2, RPF2, PTPN23, MRPS7, USO1, RPL14, LYRM4, RBX1, RPS11, PHB2, MIS12, H2AZ1, TUBA1C, TRMU, SNAPC2, RFC3, ABT1, TRAPPC8, TRUB2, MRPL18, NSMCE3, RPL37A, H4C6, CDIPT, RPL27, MTHFD1, MRPL47, DCTN6, EIF3I, HSPA5, ATP6V1E1, WDR77, PAICS, H4C8, AURKB, ZNHIT2, TOE1, FAM32A, COA5, SAP30BP, WDR12, FECH, POLR2E, SWSAP1, RPS28, SPAG5, KPNA2, CDK7, GAR1, GBF1, RBM19, SCFD1, METAP2, QRSL1, RCL1, CDC73, POLR2F, UQCRC2, SEPSECS, DNAJA3, SAP18, TRIP13, DIMT1, POLR3F, FAU, SF3B4, RFT1, CCT8, PSMA7, RPS12, RPL23A, FNBP4, ELL, TFRC, WDR18, GEMIN2, MCAT, RNASEK, H2BC14, STK11, SEC61G, WDR25, RTF1, USP5, ANAPC11, TPT1, PGAM1, RPS27, POLR3H, MAX, NIP7, RPL31, PRELID3B, TEX10, GINS3, RPL18, RFC5, TRIAP1, TPX2, SUMO2, SNU13, RPL36, RIF1, PSMC6, FANCC, CRNKL1, RPL3, COX15, DHX15, PPIL4, NPLOC4, MRPL51, ATP5MF, H3C4, RPS4X, RPL10A, PKM, MMS19, RRM1, OSBP, MRPL45, GFM1, MED11, SF3A2, CSNK1A1, NSMCE2, WDR75, WDR70, KDM8, CCNA2, RNF8, POLE, WARS1, NUP107, DIS3, SRFBP1, NFYA, CPSF1, NDUFA11, RBBP6, TONSL, NDOR1, HARS1, PSMC1, ADSL, H2AC6, RPS19, U2AF2, FARS2, ANKRD49, NDUFB5, SNAPC1, AASDHPPT, KARS1, RFWD3, SF3B6, KAT5, NUBP1, NDUFA5, NAA50, DDX49, NUP42, FBL, RPL15, GCN1, INTS11, GTF3C4, POLR2J, HMGB1, FAF2, RPL24, POMP, ZC3H8, MTG1, GFER, BUB3, MRPL40, NADK2, CLASRP, LSM12, SNRPD1, KIF18A, SARS2, ELP6, RPP38, YARS2, VAPA, NAT10, HAUS5, RPL12, EMG1, MRPL38, RSL24D1, SKA1, SKP1, RPL18A, RPL27A, PFDN5, MRE11, DHPS, RPL36A, CCNB1, ESF1, RNASEH2A, FANCG, BRF2, CDK11B, CHD8, ZPR1, KIF23, DDX18, BCCIP, PRIM1, SPC24, WDR43, NOP16, MCM2, RRM2, LIAS, PSMD4, TERF2, SF3B1, VPS29, KMT2B, HEATR1, GPN1, SNRNP35, EEF1A1, PRMT5, H3C1, RPL30, EIF3H, SRSF5, AAMP, MRPS15, UQCRFS1, TRAPPC4, CCL19, TRMT6, MRPL41, TIMM10, MRPL44, DHX8, TELO2, CIAO1, RRP36, RAD54L, MDM2, BRIX1, LARS2, EXOC5, DUT, NOC4L, PET117, UBA52, PCID2, SARNP, TRMT61A, H2AC12, POLR1D, CDC7, RFC2, RPS7, PTBP1, RAMAC, RPS18, LSM6, ALG14, MRPL24, RBM39, MRPL32, MED30, SUDS3, NR0B1, MRPL10, TAF1D, MRPS33, TIMM13, ASCC3, DDI2, POLR1B, TFB2M, TARS2, ANAPC4, VARS2, NFS1, RACK1, MTRF1L, HAUS3, CHCHD5, NDUFS1, NUP88, RPLP2, ARL2, SNUPN, CDS2, H3C10, PFDN6, TXNL4B, NUP85, CRCP, MRPS34, EIF3A, RPS13, TIMM9, BDP1, CBX3, RPS15A, ATP5PO, YKT6, NDUFA13, RPSA, RUVBL1, DDX56, RPL23, MCM8, TUBGCP4, MRPL12, TGIF1, H4C4, GNL2, CHCHD4, TUFM, SERF2, POLR1C, PLK1, MTREX, YAE1, MCM5, RRP1, RRS1, H4C3, PDCD2L, MRPL42, XRCC6, SYS1, PPP4C, NUP155, PAK1IP1, FOXK2, SNRNP70, NDUFA2, MFN2, IL6ST, USP7, PDCD7, EXOSC5, SLU7, U2SURP, MED25, PMPCA, EXOSC7, TPI1, NRDE2, TSEN34, NDUFB6, NUS1, SSU72, TARS1, PSMD14, EXOC7, RPL21, LAMTOR1, PIK3R4, TINF2, PISD, EIF5A, PSMA6, SNIP1, NUP93
Column: ADVS-12-e09495-s005.xlsx-mESC-Table_S3_Essential_genes_of_porcine_human_mouse_ESC_related_to_Figure_2

Paper: PMC12442679
